Gene lists read by software from the paper's tables and supplementary files (Rummagene). Names were converted to human gene symbols, whatever the organism studied; row order is not kept.

Genes (13): ALAS2, CA6, DFFA, KIF1B, KLHL17, PEX14, RER1, RIMKLA, SLC2A5, SYCP2, TMEM201, TRAF3IP3, TTC34
Column: msaf151_supplementary_data.pdf-12-TAS1R2C

Genes (10): ABTB1, DHX35, DNAH12, LIME1, OGG1, RAB5IF, SLC17A9, SLC2A4RG, YWHAB, ZHX3
Column: msaf151_supplementary_data.pdf-15-PLCG1_1

Genes (12): DIDO1, FBLN2, FBXW12, IFT122, IL17RC, IL17RE, MBD4, MRPS25, PRIM1, SS18L1, SUSD3, TRH
Column: msaf151_supplementary_data.pdf-16-NR2C2

Genes (12): CPTP, HSPG2, MUL1, NOL9, OCSTAMP, PLEKHG5, POU6F1, PTPN1, RNF41, SPATS2, VWA5B1, ZBTB48
Column: msaf151_supplementary_data.pdf-18-EPR50_G00072890

Genes (7): DEF6, ELK1, KCTD6, OGG1, SPATS2, SYPL2, WAS
Column: msaf151_supplementary_data.pdf-27-Gene_name

Paper: PMC12258149
